Paper: PMC9563581
Gene lists read by software from the paper's tables and supplementary files (Rummagene). Names were converted to human gene symbols, whatever the organism studied; row order is not kept.

Column: cancers-14-04858.nxml--Affected_Gene_and_Protein
Genes (9): ARSA GALC GBA1 GLA GLB1 GM2A HEXA HEXB SMPD1
